Source: Rummagene, which extracts columns of genes from supplementary tables. Genes are given as human symbols even where the study used another organism, and not in the table's order.

Genes (24): HBG2 CD3D GRIN2A PRUNE2 FAM111B SPX DNTT FGFBP1 HJURP PIEZO2 DSC2 ARHGEF4 ATP8A1 HPGD GSTM1 SERPINA3 SAA1 RXFP1 LEP SLAMF1 H1-6 ITK RPL18A CXCL8
Column: fgene-16-1587854.nxml-TABLE_2-geneID

Paper: PMC12066567
